Paper: PMC4943219
Source: Rummagene, which extracts columns of genes from supplementary tables. Genes are given as human symbols even where the study used another organism, and not in the table's order.

Column: v1.xml-Table_5-Cytokine; v1.xml-Table_6-Cytokine
Genes (5): IL5 CCL2 VEGFA IL4 IL6
